Paper: PMC11754814
Source: Rummagene, which extracts columns of genes from supplementary tables. Genes are given as human symbols even where the study used another organism, and not in the table's order.

Column: 41523_2025_721_MOESM1_ESM.pdf-3-CD16
Genes (14): CD33, CXCR4, CD34, CLEC4C, CEACAM8, CD19, IL3RA, CD24, CD5, CD38, THBD, SDC1, CD27, MME

Column: 41523_2025_721_MOESM1_ESM.pdf-4-CD161
Genes (7): CD14, FUT4, SELL, CD86, CD80, CD177, CD101
